Paper: PMC9602240
Gene lists read by software from the paper's tables and supplementary files (Rummagene). Names were converted to human gene symbols, whatever the organism studied; row order is not kept.

Column: WJCC-10-10501.nxml--Unnamed_1
Caption: Correlation of SMARCA4 with an increased expression of the immune-related genesCD19CD79ACD8ACD8BCD4NOS2IRF5PTGS2CD163VSIG4MS4A4ACEACAM8ITGAMCCR7HLA-DPB1HLA-DQB1HLA-DRAHLA-DPA1CD1CNRP1ITGAX
Genes (21): CCR7, CD163, CD19, CD1C, CD4, CD79A, CD8A, CD8B, CEACAM8, HLA-DPA1, HLA-DPB1, HLA-DQB1, HLA-DRA, IRF5, ITGAM, ITGAX, MS4A4A, NOS2, NRP1, PTGS2, VSIG4
